Paper: PMC8214191
Gene lists read by software from the paper's tables and supplementary files (Rummagene). Names were converted to human gene symbols, whatever the organism studied; row order is not kept.

Column: mmc2.xlsx-Sheet1-ID
Caption: Multimedia component 2
Genes (128): IER2 AP1S3 ATP1B3 PANK3 DDAH2 GADD45B AMH LTBP4 CRIP2 ARRDC4 NUFIP2 NES MAOB NLRP1 GADD45A MUC13 WDR13 IL6 RO60 SAMD11 DGKH KCNK15 CDK6 MARVELD1 CAVIN3 IFIT2 SNCG SAT1 ZFP36 SCAND1 SCD PLK2 TENT5A HTRA3 JUND RCN3 DHRS3 LGALS3BP MAPK8IP3 GPRC5B CRYBG2 LRRC20 CA9 TGM1 MEGF6 FNDC10 ANKRD12 GRN CYBA NAGLU MXD4 CCN5 NOTCH3 DDX21 COL18A1 FAM234A LRRC58 SERPINE1 GAMT TGM2 AKR1B1 CNGB1 COL5A1 ALDH3B1 C1S IFIT1 CITED4 CITED2 CCDC88B CLIP2 INAVA LIFR IFRD1 IGFBP6 TRIM29 VSIR PINK1 PLD1 ABCC3 OSBPL7 PPAT FBXL16 IQSEC2 PLIN4 RHOU MYLIP GSN MAP1A SERINC2 ATP2A3 USH1C CHORDC1 FNDC3A COL9A3 MVP TJP3 NFKBIZ ATP2B1 PRKAA2 ULK1 SOCS2 PPP1R16A CDKN1C PPDPF LOXL4 ATF3 CLK1 FST CTSS CD82 AHNAK2 COL16A1 OLFML2A KCNAB2 CCDC85B ADGRB2 OLR1 METRN ALDH3A1 CREB3L3 CCNB1IP1 ADGRG1 ALPG PARP10 CCDC80 STRA6 LTBP3 SPOCD1

Column: mmc2.xlsx-Sheet1-GeneName
Caption: Multimedia component 2
Genes (129): LRRC20 HNRNPU SERINC2 MUC13 NLRP1 LOXL4 WDR13 ABCC3 CTSS PANK3 MYLIP MAPK8IP3 MAP1A PPDPF C1S PPAT ADGRB2 CD82 CHORDC1 ANKRD12 GADD45A CREB3L3 KCNK15 CCDC85B IFIT1 CNGB1 OLR1 HTRA3 GSN COL9A3 PPP1R16A GPRC5B RCN3 VSIR GADD45B TRIM29 MARVELD1 LTBP3 COL16A1 NFKBIZ ARRDC4 TGM1 KCNAB2 ZFP36 CA9 FNDC10 SPOCD1 DHRS3 IQSEC2 TJP3 SERPINE1 CCN5 LGALS3BP INAVA PLIN4 CRYBG2 ADGRG1 CCNB1IP1 MAOB AKR1B1 CRIP2 CDKN1C IFIT2 RHOU SOCS2 LIFR PARP10 JUND NOTCH3 PRKAA2 NES NAGLU LTBP4 IGFBP6 DGKH CCDC88B SAMD11 CLIP2 CLK1 ATP2B1 USH1C MXD4 SNCG SCD FNDC3A AHNAK2 AP1S3 DDAH2 IL6 ALDH3B1 PINK1 OLFML2A AMH MEGF6 ALDH3A1 CYBA NUFIP2 GAMT OSBPL7 IER2 FBXL16 PLK2 GRN METRN SCAND1 LRRC58 PLD1 TENT5A MVP CAVIN3 STRA6 FAM234A DDX21 RO60 FST CITED4 IFRD1 COL5A1 ATP1B3 CITED2 COL18A1 ATP2A3 TGM2 SAT1 CDK6 ATF3 CCDC80 ULK1 ALPG

Column: mmc1.docx-0-Sequence_5_-3
Caption: Multimedia component 1
Genes (15): GAPDH CCN5 LTBP3 IL6 LTBP4 ILF3 CCNB1IP1 NONO TGM2 SOCS2 IGFBP6 HTRA3 SFPQ ADGRG1 LOXL4
